Paper: PMC10028977 (part 1 of 2)
Source: Rummagene, which extracts columns of genes from supplementary tables. Genes are given as human symbols even where the study used another organism, and not in the table's order.

Column: media-2.xlsx-only_XY-Unnamed_0; media-2.xlsx-only_XY-gene; media-2.xlsx-only_XZ-Unnamed_0; media-2.xlsx-only_XZ-gene; media-2.xlsx-only_YZ-Unnamed_0; and 1 more
Caption: modality that is excluded became less essential for inferred tumor specificity (Supplementary Figure 2C, **Supplementary Table 2**)
Genes (54): TNFRSF13B, ULBP2, SLAMF7, KDR, MSLN, CD274, MUC1, EGFR, CD276, ERBB4, TNFRSF10B, EPCAM, CD38, TNFRSF8, CD5, CD22, PDLIM7, MS4A1, MET, PROM1, CD4, CD19, CD34, MAGEA4, IL3RA, CD86, MUC16, ALPP, IL1RAP, FOLH1, FAP, AFP, PSCA, SDC1, L1CAM, ULBP3, SLC19A1, CD7, AXL, ULBP1, ERBB3, TM4SF1, CLDN18, MAGEA1, NCAM1, ERBB2, KIT, CD33, BSG, CLEC12A, CD80, MME, PMEL, CEACAM5

Column: media-3.xlsx-tumor-specific-gene
Caption: DPM1 (E6.1-E8.2) are broadly present in normal tissues (BayesTS score = 0.864) (Figure 2C, **Supplementary Table 3**)
Genes (1823): HNRNPAB, TSPY2, DDX60, LTK, FBXO41, PQBP1, SLC3A2, ACP3, CEACAM21, RAD51AP1, SLITRK2, SYCP2, PUM2, UNC13A, CSAG2, SIPA1L1, CPT1C, SPTA1, AFF3, KIF26B, DAGLA, PSMB9, COL1A2, NOL12, TCP11, ARHGAP22, TGM1, TDRD6, SNRPA, SPPL2A, PIEZO1, AMPH, KDM3A, CHKA, OCA2, HELLS, GTF3C6, PLEKHG1, C16orf95, TBC1D5, GRAPL, NIF3L1, HERC2, RPS15A, TIPARP, NMI, IFT172, ANKRD26, PARP6, CCR6, FRMD5, GJC3, ACY1, CCSER2, MS4A4E, MTFR2, RFX1, KMT2C, SPATA9, NOTCH2, GNL3L, SMC4, SFTPB, PHEX, HAO2, TSGA10IP, SFSWAP, PRB3, WDR48, NBPF9, HLA-F, ITCH, ZNF229, RHPN1, PRSS35, UGGT1, TACC2, BICD1, ATP13A2, MRI1, ZNF558, ZNF79, ZNF773, ABCA7, RHEBL1, JRK, DPAGT1, ERCC4, KCNG3, CC2D2A, CHEK1, CARD11, WDR62, TCF20, ABCB5, UHRF1, SRCAP, MCF2L2, VASP, YJU2, SLC16A10, SNAPIN, DDB1, SULT1C2, ZNF740, PPRC1, ZNF678, NCMAP, PROCR, FCGR2A, IGFL4, EFCAB11, DHX57, TKT, SELENOM, KDM5D, ZNF334, CADPS, CDC7, FGGY, BRSK1, TRIM69, PRICKLE2, MYLK, TAFA3, CHRNA6, DNAH14, NPC1, SATB2, FAM13A, CSAG3, BMAL2, VTI1B, PTCD1, OBSCN, NFASC, IQGAP3, TCF19, ZNF28, SPAG1, STK31, ZNF525, DCLK1, ZMAT3, MROH6, GXYLT1, CEP70, GAGE12H, RECQL4, TLR10, ZNF629, MLYCD, CGB7, DMXL1, INKA1, NGRN, KAT2B, PIGL, CDC25C, SKA1, KDM2B, BIVM, LDLRAD2, LINGO1, ADGRG2, FCRLA, NIPAL3, IKBKB, SSR1, ATOH8, FSTL4, TBC1D24, OBI1, ESR2, NF1, IFT27, RABEPK, AGPS, PARP1, RNF25, PABPC1L, MTO1, ERICH1, SYT1, CPLANE1, ZNF696, AKAP13, TLE4, LOC101059915, TTLL4, SNX24, RHOQ, SERPINB3, ATP9B, BCL7B, PPIL2, CNIH2, CNR1, RASSF2, SSX2B, TLN1, TSPY3, ZNF141, CHST10, ZMIZ1, ZNF12, ZFP69, CKAP2L, KRT71, CCDC169, HIF3A, SYN3, TDG, LPL, LMX1B, SETD5, SPART, ZBTB37, ARFIP2, FAM156B, KLHL2, SHLD2, ILDR2, KIAA0586, ZNF516, MEF2B, ARMC6, TCAF2, NUDT21, ZNF536, GTPBP2, SAFB, ZNF365, ASB9, HROB, USP16, DNAJA4, C1QTNF2, RHD, HMGB2, IL4I1, APPL1, PAM16, DDX19B, TET1, ARMC9, UGP2, PLB1, PARVG, SMUG1, SERINC5, NBPF12, CLCN5, GIGYF2, OPRD1, GALT, NBPF1, ZNF84, STK11, ZNF829, UNC5CL, DNAAF9, SLC23A2, PICALM, SBF2, MTPAP, NBPF3, PLEKHG4, LANCL1, MYEOV, OAS1, NBPF4, NOX4, TCF3, VWCE, FBXL19, SLCO2B1, CCNJL, XYLB, QDPR, SENP2, OARD1, CUL9, EP400, NEK3, VPS39, PAQR3, SERINC3, MITF, PWP2, CDC34, CHTF18, HDAC6, COL24A1, ABCB4, ENTPD7, DDX39B, ZNF621, GATD1, BRD1, NTM, CCDC78, ZNF845, MRGPRX3, PSG5, ZNF419, BTRC, NPAS2, CNTNAP3, DYRK1A, PCDHGA1, DLX4, BTN3A2, SLC9C2, SLC22A15, RELT, MED14, PIKFYVE, MCOLN2, GEN1, EDNRA, HPN, CATSPERT, KIF1A, PUDP, ZFYVE9, MANSC4, COL17A1, CD101, CCN4, ST3GAL6, TNFRSF9, IFI27L1, HSD17B7, NAA40, NAIP, PGM3, COL9A2, VPS53, METTL15, KIF13A, PARD3, PPFIA2, CD163L1, OGT, ZBTB33, RBMY1E, MAGEC3, C15orf40, ZNF250, SLC9A6, ZNF260, C2CD3, PRKAR2A, C1orf198, BCOR, GYG2, NUP50, DLD, CCNE1, JAZF1, BRCA1, SPAG5, ZNF432, CEMIP, CHRNA7, FGFRL1, CYREN, MAP3K1, LPP, E2F8, TLN2, NDUFS2, MINDY3, ADGRA3, SERF1A, CPNE3, TP53TG3B, ATAT1, GOLGA3, MYOF, TRIM39-RPP21, EPHA8, CCL4L2, ZSCAN26, LBHD1, ZBTB46, NUDT17, PPP1R9A, TRAF2, MDH2, QRSL1, PASK, KIF22, EXOC2, ALG9, BET1, CHMP7, CYLD, SHISAL2A, NOP14, TRIP11, CENPE, RAD51B, PNMA5, UBR5, CIAO3, GLI4, SUPT3H, LRIF1, PNLIPRP3, SLC27A5, CALN1, ART3, PSME2, MTOR, MFAP3L, SQSTM1, DENND1C, EGR2, PLCB4, AKR1E2, AMHR2, FAR2, NHSL1, AP3M2, TNK2, TUBB2B, EIF5A, PSG4, PCDHA3, PHF21A, CLEC5A, PRAME, HDAC9, DOCK8, PAX6, DAGLB, APOC4, ZNF124, CFDP1, SRR, SMARCE1, AGMO, MAML3, KIF11, TRIM9, RHCE, FAM163A, BATF2, ATIC, CTBP2, CSGALNACT1, ENTHD1, TAF3, MYO3A, DDTL, TMEM233, KLRC4-KLRK1, TCF7, PDE10A, TFAP2E, MMP8, RTKN2, LPIN2, ZNF570, PRKG2, UBE2M, DECR2, HECTD2, EPB41L3, KCNN2, GAGE12D, TERT, GPRASP2, CCDC142, ARHGAP31, LACC1, MUC7, DAZ1, MT1X, BBX, TUT4, IL2RG, COL19A1, TENT2, C18orf21, ZNF778, CEP192, SPDYE8, PLCG2, SALL4, ETV4, RHOH, GFUS, PCBP4, MCM3AP, KCTD20, PRIM1, SMARCA4, ZNF624, DYNC1I1, PATL2, MAGED4, ZNF287, CMTM3, C1orf53, NR2F6, ARL9, GIGYF1, CPNE7, SLC4A7, SAFB2, SSX2, SPARCL1, PNLDC1, NR3C1, ABCA13, GOLGA4, LONRF1, MYO18A, GSTT2B, KCTD7, NUMBL, ADAMTSL1, FGF12, SCRN1, TENM4, PTPRJ, GBP5, ASB11, TNF, SLC25A40, PAGE2, TMEM156, KIN, DCSTAMP, CHRNA1, S100A10, RBM19, ZNF681, CYB561A3, PRICKLE4, GOLGA6L4, CES1, C21orf58, KDM5C, SMC6, UAP1L1, KIFC3, KRT3, TMEM98, MCUB, TSEN54, CCNH, TAF7L, KRT12, ZSWIM5, DRAXIN, PROSER3, NAT1, ARRB2, BTBD9, CPA5, PIK3AP1, SFTPA1, ZNF33A, TMEM154, TCF25, RAB24, ATP11A, SLC39A11, C18orf54, PAEP, AIRIM, NRG2, HELZ, NBPF15, BCORL1, ANP32E, LETM2, PRKCA, MTHFD1L, DRC4, PKD2L1, MRPL12, DLX1, CCND2, PEX26, GBP7, TP53TG3, CYSLTR2, LMF1, DPH2, ANXA7, PKN2, EXOC5, CBLB, TBC1D10B, TECPR2, PECAM1, CCDC13, H2BC15, MED1, DNAJC25-GNG10, SPPL3, NPIPA8, USP19, SLC45A3, HEMK2, IGF2BP3, NDUFAF6, CIMIP2C, FYCO1, SSUH2, ATM, PAGE5, STARD4, SPATA22, WDR13, ADGRV1, TDRD12, MNMIP1, CPAP, PACSIN2, ZNF714, FIP1L1, PHF12, PRLR, POU2F2, RHOJ, PAPOLG, CYTH4, IGDCC4, GPATCH2L, POLR3F, FXYD1, DFFA, NBPF6, KLK2, AHCTF1, TP53TG3C, MAGEA9B, NOP53, FHAD1, THOC5, GPSM1, IFI16, TTLL1, CENPN, TTF1, MIB2, SPON2, FCRL1, IGSF11, NDUFA13, BBC3, ADNP2, NKAIN4, SAMD4B, PAQR4, TDRD9, TSPAN9, PHPT1, PNKP, NBPF14, TTLL5, KCTD2, ADAMTS7, PCNT, DAZ3, EDA2R, ROBO2, ZNF611, RMI1, TPGS1, NCAPH, POM121C, INSIG2, FRG2, PKNOX2, DEPDC5, PLPP4, UBR4, ANO3, CEP250, GPC2, PDZD2, PCDH9, ZNF215, FAM120C, PIANP, PC, SORCS2, RPL37, TSTD2, MRPS25, PYHIN1, DTYMK, RPS6KC1, RCC2, DAB1, CEP78, POLI, HTR2B, WDR25, ARHGEF7, AUH, PIP5K1A, MORC2, GRB10, KLHL27, NAMPT, RBMY1A1, ZNF254, ITFG2, LRPPRC, ZNF683, BACE1, PDCD1LG2, SLC25A45, XIAP, KLK3, ERLIN2, MAP3K7, CAMK2B, ZNF467, LRAT, TMEM169, NFKBIE, CCSER1, PARP15, MC1R, PHF20, LRCH4, ZNF155, DNAJC22, FAM193A, DNAH17, DDX60L, TMPRSS13, B4GALT2, POLR2F, LOC102724023, VPS36, PTPN4, ITGB2, FARP1, TIGIT, NGDN, IFRD1, PHACTR4, TLCD5, PSMD3, ZNF438, GINS1, EPRS1, SCML4, BMX, CSNK1E, ITPRIPL1, BBS5, RFESD, TREM1, PDCD6, PLEKHA7, TIAM2, PLCB2, SEMA3C, SRCIN1, EPHB1, DRC9, HOXB7, LILRB5, RGL1, CNTNAP3B, ARAP1, LYST, KAZN, ADGRE2, PPP2R5B, SACS, KAT5, SLC12A8, EIF2AK1, ESPN, ZSCAN5A, THOP1, RAVER1, SEC14L4, IL31RA, CAP1, CLYBL, SPDYE5, LRRTM1, ATP5MC2, ARL10, CD22, HDAC1, RFT1, ZNF800, ST8SIA6, DPPA4, GIPC3, MS4A15, ZFP69B, DBN1, ZNF669, ADCY3, DGLUCY, ASIP, KLRD1, ERFE, NLGN2, RPS2, PHKA2, THADA, CREB1, XAGE1B, SEC14L1, DDRGK1, NAALADL2, CTNNBL1, NBPF11, PRB1, GCNT2, ALG14, PTPN2, GLP1R, RNF17, TSPY1, RPL13A, MAPKBP1, MORN1, CDH19, PARP16, CILK1, CCDC183, VNN2, EPHB4, RPS17, OSBPL2, CCDC82, METTL21A, CDK15, LPA, GRAMD1B, PHF2, SLC68A1, RPF2, TJP1, ZNF324B, ERMAP, HS6ST2, MIPOL1, RANBP17, GREB1, POT1, IRX6, ST7, DUSP22, MROH1, PLD4, LDHC, ZNF397, COL15A1, CLN8, FBXO38, MELK, ZNF518A, RTL10, MED12, SUV39H2, CCNG1, RNF122, TP53TG3D, CFAP61, CHCHD6, ELP3, SGK1, SEMA5A, RAB3D, TRAF3IP3, PTGFRN, PDPK1, CELSR1, SNRNP27, MMP24OS, IQCK, CMC4, RTF2, STRA6, EFCAB14, NCKAP5, INTS1, GAGE1, WDR35, ZNF385D, NACA, CYP4F22, FAM81A, LIG4, SLC38A8, WBP4, BAAT, FBXO7, PPWD1, P2RY10, WDR64, PRRX2, NPM1, RAD54B, SYNPO, FLVCR1, ZBTB47, CPS1, SAMD4A, FAF1, ELAVL4, ADK, EIF2A, SLC22A4, MMAB, DDHD2, CELSR2, PTPN11, ZNF202, CD96, CDH4, TBP, NUMB, DGKG, KCNC4, ZMYM4, ALDOA, KIR3DL1, ADAD2, SNX19, ADARB1, ZNF765, ATRN, TNKS2, TRIOBP, RNF213, TPD52L1, TRIP12, FCHO2, SHOX2, FBXL2, CIRBP, RYR1, CORO2B, ADGRE1, SURF1, PPFIBP2, RBMY1J, NUF2, MOSMO, ABCA5, DNASE1, TSC2, MISFA, NSD1, EPC1, MED25, MAP2K7, IL23A, YES1, AP1B1, ANKRD44, SOX10, SCO2, SH3RF3, SHC2, LOC102725191, H4C8, TRIM2, TEX14, JAK1, GAGE12J, SLC35D4, MCM10, REXO1, TMEM178B, MTHFSD, TBX22, THRAP3, FADS1, GON4L, BEAN1, KRT72, ZMAT5, ZBTB34, ARPC4, PMS2, RAB30, CXorf38, TBC1D16, PCGF2, GNB4, ZNF107, CCDC102B, CENPK, TIAM1, N4BP2, TEX29, SLC30A5, ACVR1, HSPA4L, NCAPH2, P2RY6, ALG11, CLIP2, APOL2, COMMD1, LSM3, DENND4A, PNPLA7, TASOR2, TBXAS1, MAGED4B, SMCHD1, ARHGAP15, WDR24, SLC12A7, ARHGAP20, PSMA1, MORC3, GAGE12F, C8orf76, FBXL4, KCP, DCT, NBPF10, CT45A5, CHST8, C2CD4D, ZNF142, ACOT9, LRFN4, COASY, SLIT3, PKD1L1, EEFSEC, ATP7A, NT5DC3, MEF2A, CCDC144A, YPEL3, ZMYM1, TUBD1, TKTL1, SORCS1, XKR9, NLRP4, SEPTIN1, MED11, TNFRSF14, DNMT3A, NOP9, L3MBTL4, GCA, CNTN6, HOXD1, HSDL1, GGA2, TAOK3, SETD2, CHODL, TBC1D3H, LPAR2, BRF2, TPK1, SCML1, NSG1, SAMD11, JARID2, PYGO2, ANKRD50, ADORA2A, CD160, COL25A1, TRAPPC8, SGPL1, KMT2D, PAX3, MYO1G, GAGE12C, MAP4K2, CHID1, CTNS, ATP10A, COPE, TNFSF12-TNFSF13, ZNF550, ADSS1, HERC4, VGF, DPY19L4, SLC27A1, MELTF, TSPY8, KCNK9, ADAP2, RASA4, ST7L, EXOC3, EPB41, ZNF638, TTK, SLC5A10, KIAA1755, ERVK3-1, DDX46, SHANK1, RBMY1B, SMC2, ZNF577, PLK1, OSTN, KRABD5, UPP1, CDK11A, STYXL1, ATG10, PCNX3, SIRPB1, PRPSAP1, PBRM1, POLR3G, MND1, GJC1, CEPT1, HS3ST3B1, SPIRE2, FCRL5, TGIF2-RAB5IF, IGFL3, WDR47, FSTL3, MCIDAS, HCN2, TFEB, ARHGAP5, ZNF83, INTS4, SLC30A8, TSPY10, FGF11, FAM174B, CFAP44, RBMY1D, MSRA, KRIT1, KIF9, ADAM23, DNAAF2, GDF1, POTEI, ZNF138, ICE2, PEAK1, FREM1, DOCK1, TRPC4AP, MRPL37, LRGUK, LDLRAD4, CDKL5, TBC1D31, TMEM164, IFI44L, AFG2A, RAD9A, ZNF395, SCN8A, SMARCD1, WDR37, PLAG1, POU6F2, LRRC41, STAMBP, ESPL1, PSORS1C1, CCDC102A, COL11A2, MORC1, AP5S1, CLDN14, KATNIP, FCRLB, DAZ2, TRIP6, RPL17, GOLPH3L, POU2F3, SBNO1, MTHFR, KATNA1, SPNS1, ARHGEF16, KIF18B, BANP, PLCB1, SPIN3, CLMB, MDM4, RDH14, OTUD7A, HOXA6, LIMK2, LRP11, SAXO2, USP6NL, SLC39A6, DHX30, ASTN2, OFD1, NME3, BNC2, MED6, CCDC74A, SAMD9L, KAT7, C1orf50, PLSCR3, ZNF439, ALKBH3, MPPED2, LAIR2, PAK6, FGF5, BORA, AJAP1, SELENON, GALNTL6, ALKBH5, NLRP7, KIR2DL3, TULP1, RIN3, APOBEC3A, HFE, THNSL2, MEGF10, ARSA, ABCG5, CHADL, TNS3, TPTE, ITSN1, SLC10A3, NNMT, SSH1, RPRD2, ABCF2, AGK, METTL8, IL13RA2, PLXNA2, TENM2, C6orf52, FRMD4A, FAM185A, CUL4A, PRAC2, RALY, BORCS5, OPCML, CHCHD10, AP2A1, ACADM, GAS2L3, LONP1, CT55, RFC5, LCTL, CNNM4, PKP3, BAK1, COL27A1, TMOD2, ARID5B, DNASE2B, TINF2, NEDD1, CYP51A1, BBS12, G3BP2, ATP11B, WDR74, KATNBL1, CDC25B, ZFP41, KLHL8, RMC1, XPO6, PAGE2B, S100A4, PLAAT5, AARD, FAHD2A, CTTN, RHOA, GNGT1, OSBPL9, MLPH, CRISPLD1, CDK1, GNAI2, CCAR1, TRERF1, RPN2, GPAT2, CYB561D1, SUMO1, MB, STIM2, STIL, ZNF121, PPARGC1A, LGALS9C, NEMP1, KHDRBS1, KAT2A, PI15, ERVMER34-1, ABR, FIZ1, MARCHF6, PLEKHH2, KLHL9, SPATS2, ADA2, AKT1, HEATR5A, GPBP1L1, OR7C1, DLGAP1, BSCL2, HUWE1, METTL13, NBPF19, FBXL8, CAB39L, SFI1, DLGAP5, STAG3, TMF1, BPIFC, RRAS2, ELAPOR2, SMARCAL1, TBC1D3, DPEP3, TTC39C, TNS2, PKD1L2, SUN1, INTS6L, ZFX, MPP2, TTPAL, AKR7A2, AMY1B, REXO5, MSH5, SNX16, FANCI, FCRL2, PROM1, CLP1, STK32B, MAP3K12, GOLGA5, SPDYE2B, TMEM87A, VDAC2, QTGAL, FAM217B, RRAGC, SYNCRIP, ARPC1B, PSMB5, FOXP3, PTDSS2, CLEC12A, CDK11B, TSPAN32, KPNA6, ZBED11, TRPA1, TANC1, ZNF362, SP110, ENPP1, NISCH, ABHD17B, GSTM2, ZBTB24, TROAP, TNS1, PMF1-BGLAP, LRP5, TPGS2, RAB29, DSEL, ATG2A, ZNF646, CFAP298-TCP10L, MOB3A, ARHGAP8, MICOS10, PLA2G12A, PFN4, KIF6, DNAJC24, COPB1, C1orf54, MDGA2, DAZ4, NDST3, SARNP, PI4KA, CNTRL, STON1-GTF2A1L, FIGNL1, CARMIL2, CACNA2D1, RFPL2, CFAP77, UCHL3, SNRNP200, KCNE1, ASAH1, CMPK2, AQP1, KLHDC8A, RFX8, FIBCD1, FOXK2, ISLR2, GPR171, ANO10, RHOC, WDFY3, ACAD10, AGAP1, TRIP4, ZFP57, DEDD2, DENND1A, VIM, IGF2BP2, TAX1BP1, ZKSCAN8, S100A7A, DUSP10, CTNND2, AURKA, UQCC2, ZNF827, SGCA, NCDN, CCL28, ARHGAP11A, UTS2B, CEP72, PPFIBP1, PTPN6, BLTP2, NSUN7, DNAJC5B, WWTR1, TPSD1, BFSP1, CHAMP1, TTC24, DPH6, SLC38A12, TRMT2A, IGF1, PCED1A, H6PD, C11orf91, CD59, GPR18, SUCLG2, ABHD2, TMEM50B, IL15, COA1, ATP8A2, PIK3R6, ZNF566, GAPVD1, DIPK2A, KLC1, NLGN4Y, SF3B2, XYLT1, ANKLE1, CCDC125, COMMD3, AGAP3, ENTPD5, ZNF736, SETX, SPOCD1, PUS7L, C1orf159, AKIP1, TRIB3, FMN2, ABRAXAS2, DNAJB4, LINS1, H2BC11, LIG1, SRRT, FAM86B1, FRMD6, PRKCZ, BANK1, IGSF6, RIBC2, RPTOR, NCOA3, AHNAK2, RAB3IP, MYO9B, KREMEN2, EGLN3, UBIAD1, CAPN15, CD300C, SSX1, ZBP1, CASS4, LOC124903372, RPP40, MGAT4C, RAD54L, HDAC5, B4GALT5, ARHGEF40, FLT1, ARHGAP28, ZBTB17, LAMP1, MRPS10, CTNNA2, CEP57L1, COL9A1, BTLA, BLOC1S5, PDPR, BIN2, MOB1B, GBP2, PDE4B, ASB3, COL7A1, TMEM33, DNTTIP1, CUBN, RPS6KA5, FAM178B, RAI1, XRRA1, FCRL3, ERCC8, DDX47, LBX2, ELMO1, CEP104, RBM14-RBM4, PRPF40A, SYCE2, S100A5, GDF11, SAXO6, TRIM61, CISD2, S100PBP, TUBGCP2, WDR11, INSC, AGPAT4, ALDH1A2, CHL1, GCC2, FUS, SDCCAG8, ELK3, VAMP8, TMEM267, TIFAB, QTMAN, SLC38A10, SPDYE3, GRIA4, TUBGCP3, CTCFL, ZNF677, SPATA2, FUT8, DDHD1, SLC18A1, APOLD1, TMEM165, SERF1B, RPP30, ARMC7, IL12RB1, SFMBT1, TVP23A, TXK, KIAA1143, KXD1, TMEM268, MBTD1, GABRA3, PTMA, ARK2N, LILRA1, SP140, PFKP, RLBP1, GABARAP, TBC1D25, BBS9, INTS3, RNF212, RBAK-RBAKDN, MTERF1, MRE11, KLRC1, COG3, IGF2BP1, XAGE1A, CHLSN, NRBF2, MBP, IL10RA, INAVA, IQSEC1, EVI5, C2, PPM1N, GPR161, ZNF114, ZNF280B, MTMR4, MED27, PLEKHH1, IGDCC3, FLRT1, LARGE1, ZNF717, MKRN3, DCAF8, TBC1D22B, ZFAT, CLSPN, ALPK1, TRAPPC11, FBLN7, MAGEA9, ASPM, TEDC1, TENM3, HSPBAP1, RTN4R, RMI2, GSTT2, TBC1D7, AMDHD1, ETV2, VBP1, FER, ATP6V0E2, NPRL2, ADCY7, EMSY, FXYD6-FXYD2, LOC102724159, C1QTNF12, C12orf76, DENND2D, RBMY1F, BACH2, NAT16, KDM4B, SLC26A4, CRB1, NOL4L, IDS, AXIN1, IL24, OSBPL6, FAM149A, EFCAB5, ZNF239, PCYT1A, NPC2, PDCD7, BTBD19, LRRC57, LRRC8D, CCDC163, TSLIG2, DDX31, PWWP3A, COL28A1, TRPM1, AARSD1, STX11, LHFPL2, DESI2, IL6R, POLRMT, CCNT2, EHHADH, LAMA4, TRPM8, MSANTD3, PLA2G6, CES2, MBD3, TOP3B, DGKQ, CAMK1G, HCFC1, INTS7, POPDC2, SZT2, MISO1, AP4B1, MSANTD4, EMILIN1, CBLN4, MSMB, INPP5E, TUFM, CHD8, NTN3, AMY1A, PAFAH1B2, RBMS2, CUZD1, TFEC, MED13, ZNF71, HORMAD1, PIK3R5, CGB2, RAP1GAP2, TBC1D3D, BCL2L11, KIF23, PIF1, KATNAL1, FBLN2, TRMT1L, COPA, C8orf89, TSPAN19, XAGE2, FBH1, GCN1, EEF1D, LILRB1, MAPK4, ZC3H4, MLIP, LSM12, SBNO2, FMNL2, CENPI, BMPR1A, NAT14, MINAR1, WWOX, EXO1, DUSP9, TMPRSS5, NUBPL, PTPRCAP, PDE3B, SGO1, PIGC, KRABD3, ADAM8, ZNF26, RNF175, NME1-NME2, ZMYND8, CHRDL2, FRYL, ASGR1, AP1G2, ZBTB11, XRCC4, CARD9, NMRK2, ENTR1, PRKCE, RHBDD1, LGALS12, CCDC66, ZNF180, DLGAP4, GP1BA, F8, KNOP1, ARHGAP4, CYB561, FOCAD, FANCA, TMIGD3, GAGE2A, ITGA10
